Paper: PMC3335056
Gene lists read by software from the paper's tables and supplementary files (Rummagene). Names were converted to human gene symbols, whatever the organism studied; row order is not kept.

Column: pone.0035142.s004.doc-0-Symbol
Caption: acid biosynthesis and carotenoid biosynthesis (Table 2– 6 and Table S1, S2, S3, and **S4**)  Enzymes involved in Citrate cycle (TCA cycle) identified by annotation of the E. cf. polyphem transcriptome.(DOC)  Click here for additional data file
Genes (11): ACLY ARHGEF1 CS DLAT DLD DLST GNPTAB MDH2 OGDH PDHB SDHA
